Paper: PMC3835684
Source: Rummagene, which extracts columns of genes from supplementary tables. Genes are given as human symbols even where the study used another organism, and not in the table's order.

Column: BMRI2013-404053.nxml--HLA_locus
Caption: HLA region, led to the determination of HLA-B*08 allele as the main risk allele (**Table 1**)  HLA alleles associated with MG in distinct subgroups of the disease and various ethnic populationsHLA-AHLA-DQA1HLA-DQB1HLA-DRB1HLA-CHLA-BHLA-DRB1 & HLA-DQB1
Genes (6): HLA-A HLA-B HLA-C HLA-DQA1 HLA-DQB1 HLA-DRB1
